Paper: PMC3214047
Source: Rummagene, which extracts columns of genes from supplementary tables. Genes are given as human symbols even where the study used another organism, and not in the table's order.

Column: pone.0027384.s003.xlsx-nr_listofpeakinhuman-TableS2_List_of_direct_IRF8_targets_in_human_GC_B_cell_lines
Caption: 2790 for LY1 with 271 genes being common to all three lines (Figure 1A; **Table S2**)  List of direct IRF8 targets in human GC B cell lines. FDR(false discovery rate) is <0.05. Score is the fold enrichment of ChIP to input in log2.(XLSX)  Click here for additional data file
Genes (181): ABCB7 ACP2 ACY3 ADCY7 ADH6 ADORA3 AFF3 ANAPC1 ANG APOBEC3B APOL1 APOL2 APOL3 APOL6 ARID5B ARPP21 ATP6V1G3 AZI2 BANK1 BCAP31 BIN2 BLNK BTAF1 C21orf91 C2CD2 CA7 CARM1 CASP7 CD37 CD74 CHMP1B CHRNA6 CIITA CLEC7A COPB1 COX14 CPQ CSTF2T CTRL CTSZ DBF4B DGKA DGLUCY DHRS4 DHX58 DNPEP EBPL EPSTI1 ERAP1 ERAP2 ETV6 FAM111A FANCF FCRLB FKBP11 FLT3LG FXYD7 GABPB2 GANC GNA13 GORASP1 GPR18 HERC1 HERPUD1 HEXD HLA-B HLA-C HLA-DRA HOXC8 IFI35 IFI6 IFIH1 IFIT2 IFIT3 IFIT5 INHBA IRF9 ISG15 ITGA10 KARS1 KLF12 LGALS8 LIPA LMO2 LNPEP LRRC27 LSP1 LSR LY86 MEF2D MOV10 MPEG1 MS4A1 MX2 MYL4 N4BP2L1 N4BP2L2 NBN NCF4 NEK8 NFKBIZ NR1H3 OAS1 OAS3 PCNA PDLIM2 PER1 PNKD POLD4 PPFIBP1 PPFIBP2 PSMA3 PSMB10 PSMB8 PSMB9 PUS7 PYM1 RAD51B RBCK1 RESF1 RIGI RNASE4 RNF216 RPL27A RREB1 RTP4 RUNX1 SAMD9 SCAMP1 SCAMP4 SDSL SECTM1 SLC15A3 SLC23A2 SLC25A30 SLC2A5 SMG7 SP100 SPAG9 SPG21 SPIB SPTBN1 SPTLC3 STAT2 SUN3 SYTL1 TAP1 TAP2 TAPBP TARS2 TBC1D1 TBC1D4 TBX1 TERF2IP TLCD1 TLR4 TMEM116 TMEM62 TMEM87A TOR1AIP1 TOR1AIP2 TRA TREX1 TRIM21 TRIM38 TSLIG3B TTC21A UBC UBE2L6 UMODL1 VPS13C WASHC4 WBP4 WDFY4 WSB2 ZC2HC1A ZC3HAV1 ZCWPW2 ZFYVE26 ZNF41 ZNF490

Column: pone.0027384.s002.xlsx-Sheet1-TableS1_List_of_primers_for_ChIP-qPCR
Caption: based on IRF8 binding sequences from the ChIP-chip data; primer sequences are listed in **Table S1**  List of primers for ChIP-qPCR. (XLSX)  Click here for additional data file
Genes (15): BANK1 CD74 DHX58 GNA13 GPR18 HOXC8 IFIH1 LMO2 LY86 NR1H3 PSMB10 RNF216 SP100 TRIM21 TRIM38
